Paper: PMC7801500
Source: Rummagene, which extracts columns of genes from supplementary tables. Genes are given as human symbols even where the study used another organism, and not in the table's order.

Column: 41598_2020_79643_MOESM1_ESM.docx-1-Symbol
Caption: a reference gene for normalization. Primers for qRT-PCR reactions are specified in Supplementary Table **S1**  Supplementary Information 1
Genes (161): KCND3, PFKFB2, RFC3, SEMA6D, PDGFB, ENPEP, MAP7, ARHGEF9, ZNF143, UMPS, PAAF1, NDOR1, ADAM30, VWF, SLCO1A2, EFNB2, GPC5, ENO3, ATRN, NID1, ANKRD18A, CHCHD5, ZFP1, BTBD7, SPTBN5, CACNA1I, PNPO, CMKLR1, DEPP1, PRDM1, CASD1, MOB3C, ZNF16, ZNF548, GREB1L, GCOM1, ADAM19, CRYZL1, SPARCL1, COMMD5, UBE3C, TNFRSF4, QTMAN, OSTF1, SEC23B, VWDE, ZC3H10, HMCN1, SUSD1, HSPG2, ZNF300, KIAA0825, AFAP1L1, CARD8, CTSO, CBL, CCND3, SORBS1, TANC1, SERPINE1, NRBF2, TAS2R31, TRANK1, IKBKE, SLC30A4, N4BP2L1, LNPEP, ZC3H13, ZNF2, ARMC1, MMUT, MAP3K2, UAP1, ING3, RSAD2, ATG12, MSMO1, DGKH, OLFM1, ERMP1, TIA1, RUNX1T1, ANKRD37, FRG1, IGSF10, NCOA3, GOLPH3L, ELL3, SLC35G2, DECR1, CLU, SGF29, MPZL3, RIMKLA, EMCN, ARAP2, RARB, RGS5, REEP4, MTMR4, PADI6, CD93, MAG, CSE1L, LDB2, CEP170, ADCY6, ATP1A1, RNF2, PEMT, HDAC10, RNF135, TAFA2, ARHGAP26, KBTBD2, RPL17-C18orf32, TERF2IP, MR1, DACT3, DCHS2, COL15A1, ENTPD7, ADGRG3, MPPED2, EXD2, PECAM1, PRKCH, COL19A1, RGPD3, LYST, PDE1A, POLI, GPRIN3, IL18R1, CNTNAP1, FAM124B, ATAT1, PRKG1, ARMC3, ZNF559, S100A4, RIC8B, NES, ZDHHC20, LAMP1, OR52I2, AKAP10, LAMA5, MCM7, TSPAN5, PHF19, DNHD1, ABHD16A, SLC19A1, CTTNBP2NL, H4C5, CCDC57, BBS5, PRDM4, MEF2C, DEXI
